Paper: PMC11901423
Gene lists read by software from the paper's tables and supplementary files (Rummagene). Names were converted to human gene symbols, whatever the organism studied; row order is not kept.

Column: mv-v31-33.nxml-Table_2-Gene
Genes (11): IGSF3, LRRC37A3, ADAMTS7, FRG1, CDC27, ZNF717, GGT1, CTAGE4, HYDIN, SEC22B, IHH

Column: mv-v31-33.nxml-Table_3-Gene
Genes (17): EPO, NOS3, CFH, TLR4, GPX4, IGFBP2, ROS1, RUNX1, HIF1A, SOAT1, PDGFB, PPIG, TP53BP1, ESR1, EPAS1, TNF, VEGFA

Column: mv-v31-33.nxml-Table_4-Gene
Genes (12): NDP, ALDH2, IL1A, FOXC2, MT-CO2, TRAF2, NGF, SOD1, ATG5, WIF1, BDNF, FZD4
